Paper: PMC12051614
Source: Rummagene, which extracts columns of genes from supplementary tables. Genes are given as human symbols even where the study used another organism, and not in the table's order.

Column: BLOODA_ADV-2024-015176-mmc1.pdf-0-Gene
Genes (36): DNMT3A, STAG2, ETV6, SF3B1, DDX41, BRAF, CALR, KRAS, PTEN, TP53, SETBP1, TET2, KIT, ZRSR2, MPL, FLT3, JAK2, CEBPA, ASXL1, NPM1, IDH1, PHF6, BCOR, WT1, CSF3R, U2AF1, RAD21, RUNX1, PPM1D, CBL, IDH2, SRSF2, PTPN11, GATA2, EZH2, NRAS
